Source: Rummagene, which extracts columns of genes from supplementary tables. Genes are given as human symbols even where the study used another organism, and not in the table's order.

Genes (19): ARAF, BAP1, ALK, ATM, BRAF, BCOR, CDH1, BRCA2, CIC, APC, CCND1, ATRX, CDKN2A, ARID1A, AMER1, BRCA1, CDK4, CCNE1, CDK6
Column: 13000_2020_943_MOESM1_ESM.docx-0-AKT1
Caption: further characterization of this lesion included mutational analysis of 97 cancer related genes (Table **S1**)  Additional file 1: Table S1. List of the 97 cancer related genes that were analyzed with capture-based targeted next generation sequencing method

Genes (19): FOXL2, ESR1, FGFR1, FGFR3, FUBP1, FBXW7, DDR2, FGFR4, DPYD, ERBB2, DICER1, GATA3, GLI2, ERBB3, EGFR, FGFR2, GLI1, ERBB4, ERCC2
Column: 13000_2020_943_MOESM1_ESM.docx-0-CTNNB1

Genes (18): MYCN, IDH2, LZTR1, H3C2, MAP2K1, MYC, H3-3B, GNAS, MET, KIT, H3C3, GNAQ, KRAS, IDH1, MDM4, MDM2, H3-3A, HRAS
Column: 13000_2020_943_MOESM1_ESM.docx-0-GNA11

Genes (19): RAC1, RICTOR, RET, RB1, NRAS, PTEN, NOTCH1, RNF43, POLE, ROS1, PIK3CA, PTCH1, RAF1, PDGFRB, PDGFRA, NF2, PIK3R1, PALB2, PRDM6
Column: 13000_2020_943_MOESM1_ESM.docx-0-NF1

Genes (16): SMARCB1, TERT, WT1, SUFU, SPRED1, FLT4, SMAD4, TSC1, SMO, TP53, SMARCA4, SDHB, SDHC, STK11, TSC2, SDHD
Column: 13000_2020_943_MOESM1_ESM.docx-0-SDHA

Paper: PMC7053053
